Paper: PMC4752805
Gene lists read by software from the paper's tables and supplementary files (Rummagene). Names were converted to human gene symbols, whatever the organism studied; row order is not kept.

Column: 12863_2016_Article_348.nxml--Significant_genes
Caption: gene association analysis for severe pre-treatment pain in HNSCC patients are shown in Table **6**  Results of genetic associated analysis for pre-treatment pain in 1368 head and neck cancer patients (206 severe pain cases and 1162 non-severe pain controls), using the hubs (most interconnected molecules) obtained from IPA core analysis as the candidate molecules. The IPA symbol represents either a gene or a group of genes. The p value represents the most significant p value within a gene or a gene group. The molecules in boldface are focus genesTNFIFNGIL1BCXCL8IL6CGANFKB2IL10MAPK1PTGS2IL4IL1RNCD247PDGFCIL13PIK3C2GIL12BNFKB1TCRAAKT2FCER1GIFNA7
Genes (32): ZNF235, IL1B, CYP27B1, CYP19A1, IL1RN, CXCL8, IL6, IL4, CACNG2, PTGS2, OPRM1, VDR, RHBDF2, TCL1A, IL10RB, GCH1, IL13, ABCC4, TNFRSF1B, SPON1, ABCC2, LTA, IL10, OPRK1, COMT, IL1R2, NFKB1, MT-CO1, ENO4, IL1R1, CYP17A1, NFKBIA

Column: 12863_2016_Article_348.nxml--Genes
Genes (22): TNF, IL1B, PTGS2, IL6, IL13, IFNA7, IL10, AKT2, IL4, IL1RN, IFNG, NFKB1, IL12B, CXCL8, PDGFC, TRA, PIK3C2G, CD247, FCER1G, NFKB2, CGA, MAPK1

Column: 12863_2016_348_MOESM2_ESM.docx-0-Genes
Genes (77): IFNA2, PIK3R2, CD3E, FSHB, LHB, IFNA7, PIK3CG, MAPK14, REL, IL13, TRB, TRA, PIK3CA, PIK3C2G, PIK3C2A, TNF, CXCL8, PDGFC, VEGFB, PTGS2, CGB7, NFKB1, CD3G, IFNG, AKT1, VEGFC, PIK3CD, IFNA17, AKT2, MAPK13, MAPK1, PIK3C2B, CD247, IFNA10, IL1B, PIK3C3, IFNA21, CGB5, NFKB2, IFNA1, VEGFA, IFNA16, PIK3R5, PIK3R6, IFNA13, CGA, AKT3, IFNA6, MS4A2, IL10, PROK1, PGF, IFNA4, PIK3CB, IL4, CGB2, TARP, FCER1A, FCER1G, MAPK12, PIK3R3, RELB, IL1RN, IFNA5, ATM, CGB8, RELA, IL12A, IL6, PIK3R1, CGB1, TRD, IL12B, MAPK3, CD3D, MAPK11, PIK3R4
